Source: Rummagene, which extracts columns of genes from supplementary tables. Genes are given as human symbols even where the study used another organism, and not in the table's order.

Genes (28): ATP2A3 BFSP1 BRIP1 CEACAM1 CENPW CHKB DDIAS DEPDC1 GINS3 GOSR2 H2BC9 IGDCC3 KCNC1 LMO2 MINDY1 MYBL2 NCAPG NRP1 NUF2 NUTM2A PARD3B PICK1 RTN4RL1 SAPCD2 SKA1 SYNGR3 VGLL2 ZG16B
Column: 12967_2025_6598_MOESM1_ESM.pdf-2-Gene_Symbol

Genes (11): ACKR1 AZIN2 CES4A CHL1 CTCFL DCAF12L1 GPX5 NEFH PRPF40B TTC23L TVP23C
Column: 12967_2025_6598_MOESM1_ESM.pdf-3-PFKP

Genes (24): AGAP1 ANLN BRIP1 BUB1 BUB1B CCNB2 CIT CNTNAP3 DDX17 KANK4 KCNN3 KIF4A KNL1 MELK MYLK NCAPG NEIL3 PFKP POC1A SACK1D SLIT2 TLK1 WIPF2 ZNF521
Column: 12967_2025_6598_MOESM1_ESM.pdf-4-Host_gene

Genes (17): BRIP1 CCNB1 CEACAM1 EPHB4 FLNB KPNA2 METTL9 NCAPG NR2C2AP NRP1 PARD3B POLE2 PRIM1 RECQL4 SLC19A1 WDR4 ZNF395
Column: 12967_2025_6598_MOESM1_ESM.pdf-5-Host_gene

Genes (30): ALCAM ASTN1 ATP4B BARX1 BRIP1 CARMIL1 CBLIF CHIA CHL1 COL8A1 CTNNA3 DKK4 EPHB4 GADD45G GKN1 GKN2 LIPF MUC5AC MUC5B MUC6 MUCL3 PGA3 PGA4 PGA5 PGC PTP4A3 RECQL4 SLC9A4 TFF1 TFF2
Column: 12967_2025_6598_MOESM1_ESM.pdf-15-Gene

Genes (24): ADRB1 CHP2 CLCA1 CNBD1 CSAG1 CSAG3 DEFA5 ITGB8 ITLN2 KCNH7 MAGEA2B MAGEA6 MEP1A NOG PAGE2B PIEZO2 PIWIL2 REG1A REG3A SI SYT9 TFPI2 TNFSF11 UGT3A1
Column: 12967_2025_6598_MOESM1_ESM.pdf-16-MAGEA2

Paper: PMC12125832
